Gene lists read by software from the paper's tables and supplementary files (Rummagene). Names were converted to human gene symbols, whatever the organism studied; row order is not kept.

Genes (18): CD40LG TIGIT CD40 CTLA4 CD47 TNFRSF18 CD276 ICOS BTLA LILRB2 LILRB4 KLRC1 VSIR CD19 TNFRSF4 CD274 CD28 CD27
Column: 13046_2024_2973_MOESM1_ESM.docx-0-Target

Paper: PMC10860318
